Paper: PMC11371776
Source: Rummagene, which extracts columns of genes from supplementary tables. Genes are given as human symbols even where the study used another organism, and not in the table's order.

Column: fmolb-11-1448705.nxml-TABLE_1-Gene
Genes (9): GAPDH, IER3, IRS2, MAFF, NFIL3, PLAUR, SLC2A3, TNFAIP3, ZFP36
